Paper: PMC2888895
Source: Rummagene, which extracts columns of genes from supplementary tables. Genes are given as human symbols even where the study used another organism, and not in the table's order.

Column: nihms135249.nxml--Test
Caption: scales derived by Van der Gaag et al.33 (using the bold items in their **Table 3**)  Candidate genes results with q-values smaller than 0.5GeneHTR2AFMO5HRH2RGS4NRG1UGT1A4HRH1TPH1
Genes (8): FMO5, HRH1, HRH2, HTR2A, NRG1, RGS4, TPH1, UGT1A4
